Paper: PMC4635585
Source: Rummagene, which extracts columns of genes from supplementary tables. Genes are given as human symbols even where the study used another organism, and not in the table's order.

Column: 13742_2015_91_MOESM8_ESM.xlsx-Sheet1-Supplementary_Table_12_Genes_clustered_with_the_E6_and_E7_in_co-expression_analysis
Genes (215): YWHAZ, MAN2A1, ECD, DRC9, AGA, KIAA0930, ELK4, EOGT, GOLM2, TTI1, MCM3AP, SIVA1, KRT80, SMIM12, PRPS1, UBE2C, POLG2, ZNF888, ZCCHC10, KPNA2, IFI44L, INTS9, GAGE2A, PBK, SENP7, RANBP1, MRPL52, GAGE12H, CTNNAL1, PECR, SEC24A, ARHGAP17, PPP1R13L, GFUS, TMEM116, SLC27A5, BUB1B, FARSB, LYRM1, AP1S3, MLH3, HAVCR2, GAGE12E, ASB7, ARHGEF28, LNP1, COX6A1, CDS2, MRPL55, CHCHD5, NDC1, GPAM, YBX1, DBF4, DCTN4, ZNF641, ADARB1, KIF2C, HOOK1, THOC5, FBXO5, FAM9B, TCF25, CDK1, C15orf61, MEA1, PPP1CC, HPDL, MAN2C1, SPTBN1, NCSTN, ATP5F1D, STPG1, SH3YL1, ORC4, POLR3GL, PLEKHG4, SKA1, GSTT1, ZNF783, HJURP, PI3, CDK8, KBTBD6, UBXN2B, DHRS3, TCP1, CD53, GAGE12D, TIMELESS, ZBTB3, HDIP1, ADISSP, GAGE2B, LRP12, HOXB7, VRK1, RCC1, GAGE12I, DONSON, OSGIN2, TCF7L2, NEDD4, GAGE2C, RCN3, BCS1L, CEP89, CXCL8, C5orf24, PIH1D2, STK17B, GSE1, SUSD6, MYO5B, KRAS, NFKBID, PPP1CA, TRAPPC2L, GAGE12F, IRF1, H4C15, IL7R, PPP1R2, H4C14, C6orf136, GAGE13, DDIT3, GAGE2E, ARL6, TPD52L1, USP3, PLCD3, AKAP1, RARRES1, UBR7, NFKBIZ, MRS2, GAD1, RRM2, SEC63, H2BC21, KAT7, CARD10, GOT1, RO60, SLC27A4, RWDD2B, TRIM4, H4C3, NRM, MSANTD4, IFI16, LIG3, EMP3, DNA2, NSMAF, PNPLA8, RBMS2, ZNF684, GAGE12G, GAGE1, ATIC, MYL5, RPP25L, PLSCR1, SPATA7, SLC16A5, RAP2B, TGDS, CXCL2, ULK4, MTERF1, IFT140, NUP88, SLC26A11, TRABD, SLC36A1, AMN1, TCF3, WDR18, AMDHD1, KIF9, POLA2, CGA, DTWD1, ORAI1, RBMX2, PPARA, FAM151B, GCC1, DCAF11, UBE2NL, RPGRIP1L, ATAD5, GAGE12J, ZBED11, ACTR3, DDX17, CES1, CXCL1, H2BC18, MTA2, SEPSECS, C1orf74, FXN, GARIN5A, SUOX, H3C13, SIRAL2, CLPP, DHX40, TLR4, NIF3L1, MTARC1, KIF1C

Column: 13742_2015_91_MOESM3_ESM.xlsx-Sheet1-Supplementary_Table_6_Differential_expressed_genes_between_the_G2_M_and_non-G2_M_group_of_cells
Genes (46): NDC80, RASSF5, BIRC5, SACK1D, NUF2, TPX2, CENPF, PTTG1, KIF14, PRC1, ANLN, CCNB2, CKAP5, DHX34, KNSTRN, NUSAP1, PRR11, CDCA2, TOP2A, PBK, KIF20B, KNL1, NEK2, PLK1, TUBB2B, NCAPD2, CENPQ, BUB1, PSRC1, DLGAP5, ASPM, KIF20A, G2E3, CCNB1, KIF2C, CDKN3, TUBB4B, PIMREG, PBX2, TROAP, RAI1, KIF18A, ZNF624, CDC20, TUBA1A, AURKA

Column: 13742_2015_91_MOESM5_ESM.xls-Sheet1-Unnamed_2
Genes (118): PRRC2C, PRKAA1, HSPA14, LETMD1, SEC22A, ZBED11, APOOL, NFIC, TM9SF2, MTHFD1, TARS1, CSDE1, G3BP2, TSPAN8, HNRNPA2B1, STIP1, CEP89, ZC3H12C, SLC39A10, DYNC1LI2, CCDC32, PCBD2, MRPS25, RPL36, KYNU, ACBD3, NANS, SLC6A15, CACNG8, TPD52L2, NFX1, PIAS1, GSTT1, OIP5, RRP15, KIAA0753, ELP4, PPP1R15A, SKP1, UBE2E2, ARPC3, UBE2V2, SLF1, SYNGR2, ZNF197, CPAP, EIF4A1, FGF7, SLC30A7, ZNF227, CACNA2D1, PDE3A, ICE2, THRAP3, ATP5IF1, NAP1L4, ITCH, ZNF3, SAXO1, CHTOP, LYPLA1, PRPSAP2, LARP4, NUTF2, CSTPP1, S100A6, CHD2, LDLRAD3, FTL, VDAC1, SZT2, SNRPE, MAP3K13, DDX18, YIPF4, TMEM138, TMPRSS9, NDUFS6, PDCD6, PCMTD1, PTER, CLOCK, OAZ1, EXOC4, RPS3, RPS6KB1, ZC3H13, RPL15, OTUD1, SMC3, RPS19, MARVELD1, SLC16A1, C15orf40, TNPO1, MND1, PANK4, SMIM14, ARID5B, RSRC2, SCD, TFRC, NRF1, SULT1A1, SERPINE1, BCL2L13, EIF3L, SHANK2, PSMD1, NVL, BNIP3, SMUG1, PRDX1, ALDH3B1, TUBB, FAF1, FER, SERPINB8

Column: 13742_2015_91_MOESM5_ESM.xls-Sheet1-Unnamed_4
Genes (124): TMPRSS3, BAZ1A, ALDOA, TGIF1, CENPA, ARRDC1, DUS2, RAB21, ARHGAP12, MGST1, TCP11L1, NDUFS6, RIOX2, FYTTD1, PTGES2, PPP1R9A, UBE2R2, ANAPC13, WDR4, RPL23, SKP1, PHIP, RPL30, C11orf58, PSMA1, MFSD12, METTL3, FBXO25, NDUFV2, RAB5A, HSP90AB1, MKI67, HSPA8, CCDC127, FTSJ3, RAB31, DENND4C, ACSM3, ANAPC16, HNRNPK, NAP1L4, EXOSC10, BTAF1, ANKRD13C, ZBTB35, G3BP1, DHX9, MAEA, GPHN, RBM39, VMP1, RSRP1, NDUFB2, GABARAPL1, NDUFB1, GLS, SOD1, ATP8B4, MRPL30, SFPQ, NFKBIA, RBX1, SLF1, OVOL2, DHRSX, PPFIA1, MRPL3, KRT7, SUCLA2, IARS1, AGL, GTF3A, TAF1D, CAPRIN2, MROH1, BCL2L13, ZSWIM7, REST, PDCD6, NDRG1, DAD1, TMEM203, ATP5PO, ELK4, PGK1, SURF4, RPL35, IMMP1L, OR2B6, NFAT5, UBE2K, PCBD2, S100A10, ATXN10, INTS10, MGST2, TRMT112, FBXW2, COQ2, PEPD, UGP2, MCM7, RPL10, CBX3, LRIF1, AHCY, SBNO2, KDM1A, LRRC40, PTGES, FAM107B, SPCS1, PHF10, NCAPG, TMOD3, GCC1, CCNB1IP1, PSME3IP1, NARF, IL15, ZNRF1, COMMD10, ATP11B, RABGGTA
